Paper: PMC12777048 (part 1 of 2)
Source: Rummagene, which extracts columns of genes from supplementary tables. Genes are given as human symbols even where the study used another organism, and not in the table's order.

Column: 12967_2025_Article_7454.nxml-Table_2-Gene
Genes (5): ADH1B CTHRC1 EMP1 IGFBP3 NPY1R

Column: 12967_2025_7454_MOESM5_ESM.csv--x
Genes (45): ABCA8 ADH1B ANXA2 BCL9 BMPER CD109 COL15A1 COL4A1 COL5A3 COXFA4L2 CTHRC1 CXCL12 CXCL14 DCN ECM1 EDIL3 EGR1 FOS GADD45B GHR HSPB1 ID1 IGFBP3 INMT LAMC1 LOXL2 MDK NGFR NPY1R NR4A1 NTF3 OLFML2A OLFML2B PDGFRA PEG10 PTGIS PTH1R PTP4A3 ROBO1 SFRP1 SOCS3 THBS4 THY1 TP53I3 ZFP36

Column: 12967_2025_7454_MOESM6_ESM.xlsx-Sheet_1-Danshen
Genes (1326): ABAT ABCB1 ABCB11 ABCC1 ABCC2 ABCC4 ABCC9 ABCG2 ABHD6 ABL1 ACADVL ACE ACE2 ACHE ACLY ACP1 ACP3 ACP5 ACSL1 ACTA2 ACVRL1 ADAM17 ADAM9 ADAMTS4 ADAMTS5 ADCY1 ADCY10 ADK ADORA1 ADORA2A ADORA2B ADORA3 ADRA1A ADRA1B ADRA1D ADRA2A ADRA2B ADRA2C ADRB3 AGER AGPAT2 AGT AGTR1 AGTR2 AHR AKR1A1 AKR1B1 AKR1B10 AKR1C1 AKR1C2 AKR1C3 AKR1C4 AKT1 AKT2 ALB ALDH1A1 ALDH1A3 ALDH2 ALDH3A1 ALDH3A2 ALK ALKBH3 ALOX12 ALOX15 ALOX15B ALOX5 ALOX5AP ALPL AMPD1 AMPD2 AMPD3 AMY1A ANGPTL7 ANKLE1 ANLN ANO1 ANPEP AOC1 AOC3 APH1A APH1B APOC1 APOM APP AQP9 AR ARG1 ARHGAP11A ARHGEF39 ARL2BP ASAH1 ASIC3 ASNS ASPM ASS1 ATF6 ATG5 ATIC ATM ATP12A ATP2A1 ATP6V0B ATP6V0D2 ATP6V1E1 ATP7B ATR AURKA AURKB AVPR1A AVPR2 AXL BACE1 BACE2 BAD BAX BAZ2B BCHE BCKDHB BCL2 BCL2A1 BCL2L1 BCL2L11 BCL2L2 BDKRB1 BDKRB2 BECN1 BGLAP BID BIRC2 BIRC3 BIRC5 BLK BMP1 BRAF BRD2 BRD3 BRD4 BRIP1 BRPF1 BRS3 BST2 BTK BUB1 BUB1B C3AR1 C5AR1 CA1 CA12 CA13 CA14 CA2 CA3 CA4 CA5A CA5B CA6 CA7 CA9 CACNA1B CACNA1C CALCA CALCOCO2 CAMK1 CAMK2B CAMK2D CAMK4 CAMKK2 CAPN1 CAPN2 CASP1 CASP2 CASP3 CASP6 CASP7 CASP8 CASP9 CASR CAT CBR1 CCKAR CCKBR CCL17 CCL2 CCL3 CCL5 CCN1 CCN5 CCNA1 CCNA2 CCNB1 CCNB2 CCNB3 CCNC CCND1 CCND2 CCND3 CCNE1 CCNE2 CCNH CCR1 CCR2 CCR4 CCR5 CCR9 CD180 CD300LF CD33 CD36 CD38 CD40 CD40LG CD68 CD74 CD8A CDC20 CDC25A CDC25B CDC25C CDC45 CDC7 CDCA2 CDCA3 CDCA5 CDCA8 CDH1 CDH2 CDH5 CDK1 CDK2 CDK3 CDK4 CDK5 CDK5R1 CDK6 CDK7 CDK8 CDK9 CDKN1A CDKN1B CDKN2A CDKN2C CDKN3 CEACAM6 CEBPA CEBPB CEBPE CELA1 CENPE CENPF CENPM CENPT CENPW CEP55 CES1 CES2 CETP CFAP44 CFD CFLAR CFTR CHAF1B CHEK1 CHEK2 CHRDL1 CHRM1 CHRM2 CHRM3 CHRM4 CHRM5 CHRNA1 CHRNA3 CHRNA4 CHRNA7 CHRNB1 CHRNB2 CHRND CHRNG CHUK CILK1 CIP2A CKAP2 CKAP2L CKS2 CLDN1 CLDN5 CLK1 CLK2 CLK3 CLK4 CLU CMA1 CMPK2 CNR1 CNR2 COL1A1 COL6A1 COMT CPA1 CPB1 CPB2 CPN1 CPT1A CREBBP CRHR1 CRYL1 CSF1R CSF2 CSNK1A1 CSNK1D CSNK1G1 CSNK1G2 CSNK2A1 CSNK2A2 CST6 CTNNB1 CTSA CTSB CTSC CTSD CTSF CTSG CTSH CTSK CTSL CTSS CTSV CX3CR1 CXCL10 CXCL12 CXCL8 CXCL9 CXCR1 CXCR2 CXCR3 CYCS CYP11B1 CYP11B2 CYP17A1 CYP19A1 CYP1A1 CYP1A2 CYP1B1 CYP24A1 CYP27A1 CYP2A6 CYP2B6 CYP2C19 CYP2C8 CYP2C9 CYP2D6 CYP2E1 CYP3A4 CYP3A5 CYP51A1 CYS1 DAGLA DAGLB DAO DAPK1 DAPK3 DBF4 DCK DCSTAMP DCTPP1 DCX DDIT3 DENND1A DEPDC1 DERL3 DGAT1 DHFR DHODH DHRS11 DHX58 DIAPH3 DKK1 DLGAP5 DNAJB9 DNASE1L3 DNMT3A DNTT DPEP1 DRAM1 DRD1 DRD2 DRD3 DRD4 DRD5 DSTYK DTX3L DUSP1 DUSP11 DUSP18 DUSP3 DUSP5 DUT DYRK1A DYRK1B DYRK2 DYRK4 E2F8 ECE1 ECE2 ECT2 EDN1 EDNRA EDNRB EED EGF EGFL6 EGFR EGLN1 EGR1 EIF2AK1 EIF2AK2 EIF2AK3 EIF2S1 EIF4A1 EIF4H ELANE ELAVL1 ELK1 EME1 ENC1 ENPEP ENPP2 EP300 EPAS1 EPHB4 EPHX1 EPHX2 EPRS1 EPSTI1 ERAP1 ERAP2 ERBB2 ERBB4 ERCC1 ERCC6L ERN1 ESCO2 ESPL1 ESR1 ESR2 ESRRA ESRRB ESRRG ETS2 EXO1 EZH2 EZR F10 F11 F11R F13A1 F2 F2R F2RL1 F2RL3 F3 F7 F9 FAAH FABP1 FABP3 FABP4 FABP5 FADS1 FAM111A FANCD2 FAP FARS2 FAS FASN FBLN2 FBP1 FBXO39 FBXW10 FCGR3A FCRL2 FDFT1 FFAR1 FGF2 FGFR1 FGFR3 FKBP1A FLAD1 FLT1 FLT3 FLT4 FN1 FNTA FNTB FOLH1 FOLR2 FOS FOSB FOXM1 FOXO3 FPR1 FTH1 FYN G6PC1 GABBR1 GABBR2 GABRA1 GABRA2 GABRA3 GABRA4 GABRA5 GABRA6 GABRB2 GABRB3 GABRG2 GADD45B GAPDH GART GAS2L3 GBA1 GBP2 GBP4 GBP5 GBP7 GCGR GCK GCLC GCLM GDF3 GFAP GGT1 GINS1 GLO1 GLP1R GNAQ GPBAR1 GPER1 GPNMB GPR139 GPR18 GPR35 GPR39 GPR55 GPT GPX1 GPX4 GRB7 GRIA1 GRIA2 GRIK1 GRIK2 GRIK3 GRIK5 GRIN1 GRIN2A GRIN2B GRK2 GRK6 GRK7 GRM1 GRM2 GRM4 GRM5 GSDMD GSK3A GSK3B GSR GSTA1 GSTA2 GSTM1 GSTM2 GSTO1 GSTP1 GSTT2 GUSB H1-2 H2AX HAO1 HAO2 HBEGF HCAR2 HCK HCRTR1 HCRTR2 HDAC1 HDAC10 HDAC2 HDAC3 HDAC4 HDAC5 HDAC6 HDAC7 HDAC8 HDAC9 HERC6 HIF1A HIPK4 HLF HMGB1 HMGCR HMMR HMOX1 HNF4A HPGD HPGDS HRAS HRH1 HRH2 HRH3 HRH4 HSD11B1 HSD11B2 HSD17B1 HSD17B2 HSD17B3 HSD17B7 HSF1 HSP90AA1 HSP90AB1 HSPA1A HSPA5 HSPA8 HTR1A HTR1B HTR1D HTR2A HTR2B HTR2C HTR3A HTR5A HTR6 HTR7 HUNK IARS1 ICAM1 ICMT ID2 IDE IDH1 IDO1 IER2 IFI35 IFI44 IFI44L IFIT1 IFIT2 IFIT3 IFNB1 IFNG IGF1R IGF2 IGF2R IGFBP3 IGFBP5 IKBKB IL10 IL12B IL13 IL17A IL18 IL1A IL1B IL27 IL3 IL31 IL31RA IL33 IL4 IL5 IL6 IL6ST IMPDH1 IMPDH2 INPPL1 INSR IRAK4 IRF3 IRF7 IRGM ISG15 ISG20 ITGA1 ITGA2 ITGA2B ITGA4 ITGA5 ITGA6 ITGAL ITGAM ITGAV ITGB1 ITGB2 ITGB3 ITGB5 ITGB7 ITK JAK1 JAK2 JAK3 JUN JUNB JUND KAT2A KAT2B KCNA3 KCNA5 KCNE1 KCNH2 KCNJ3 KCNJ5 KCNJ6 KCNK3 KCNK9 KCNMA1 KCNQ1 KDM1A KDM3A KDM4A KDM4C KDM4D KDM4E KDM5A KDM5B KDM6B KDR KEAP1 KIF11 KIF18B KIF20A KIF23 KIF2C KIF4A KIFC1 KIT KLRK1 KMO KNL1 KNSTRN KNTC1 KRAS LAP3 LCK LDHA LDHB LDLR LEF1 LGALS3BP LGALS9 LIG1 LILRB3 LIMK1 LIMK2 LIMS1 LIPE LIPG LONRF2 LPAR2 LRP1 LRP5 LRP6 LRP8 LRRK2 LSS LTA LTA4H LTB4R LY6E LYPLA1 LYPLA2 MALT1 MAOA MAOB MAP1LC3B MAP2 MAP2K1 MAP2K2 MAP2K3 MAP2K4 MAP2K6 MAP3K1 MAP3K11 MAP3K12 MAP3K13 MAP3K14 MAP3K15 MAP3K5 MAP3K7 MAP3K8 MAP3K9 MAPK1 MAPK10 MAPK14 MAPK3 MAPK8 MAPK9 MAPKAPK2 MAPT MAST1 MC4R MCHR1 MCL1 MCM10 MCM3 MCM5 MDM2 MDM4 MELK MERTK MET METAP1 METAP2 MGLL MGMT MIF MIPEP MKI67 MKNK1 MKNK2 MME MMP1 MMP12 MMP13 MMP14 MMP16 MMP2 MMP3 MMP7 MMP8 MMP9 MMS22L MOB3B MPI MPO MS4A6E MS4A7 MSR1 MT-CO2 MTNR1A MTNR1B MTOR MUSK MX1 MX2 MXD4 MYBL2 MYC MYD88 MYL1 MYLK MYLK2 MYRF NAA10 NAAA NAMPT NANOG NAT1 NCAPH NCSTN NDC80 NDUFB2 NDUFV1 NEK2 NEK6 NES NEU3 NEU4 NFAT5 NFATC1 NFATC4 NFE2 NFE2L2 NFKB1 NFKBIA NFKBIB NLRP3 NOS1 NOS2 NOS3 NOTUM NOX4 NPC1L1 NPPA NPPB NPY2R NPY5R NQO1 NQO2 NR1D1 NR1H2 NR1H3 NR1H4 NR1I2 NR1I3 NR3C1 NR3C2 NR4A1 NRCAM NSD3 NSDHL NTRK1 NTSR1 NUAK1 NUDT1 NUF2 NXPH1 OAS2 OASL OCLN OGA OLFML3 OLR1 OPRD1 OPRK1 OPRL1 OPRM1 OXER1 OXSR1 OXTR P2RX3 P2RX4 P2RX7 P2RY1 P2RY12 P2RY6 PABPC1 PADI1 PADI2 PADI3 PADI4 PAK1 PAK4 PANK3 PARP1 PARP14 PARP2 PARP4 PARPBP PBK PBRM1 PCLAF PCNA PCSK7 PDE10A PDE1B PDE1C PDE2A PDE4A PDE4B PDE4D PDE5A PDE7A PDE8B PDE9A PDF PDGFB PDGFRA PDGFRB PDK1 PDPK1 PER2 PER3 PFKFB3 PFKFB4 PGGT1B PGR PHGDH PHIP PHKG2 PHOSPHO1 PI4KB PIK3CA PIK3CB PIK3CD PIK3CG PIK3R1 PIM1 PIM2 PIM3 PIMREG PIN1 PIP4K2C PIRT PKM PKN1 PLA2G1B PLA2G2A PLA2G5 PLA2G7 PLAA PLAT PLAU PLAUR PLEC PLG PLK1 PLK4 PLOD2 PML PNP POLA1 POLB POU5F1 PPARA PPARD PPARG PPIA PPOX PPP1CA PPP3CA PPP5C PRAM1 PRC1 PRCP PREP PRF1 PRKAA1 PRKAA2 PRKCA PRKCB PRKCD PRKCE PRKCG PRKCH PRKCQ PRKCZ PRKD1 PRKD3 PRKDC PRKN PRMT3 PRP4K PRPF6 PRSS1 PRSS3 PSCA PSEN1 PSEN2 PSENEN PSMB1 PSMB2 PSMB5 PSMD2 PTAFR PTEN PTGDR PTGDR2 PTGER1 PTGER2 PTGER3 PTGER4 PTGES PTGES2 PTGFR PTGIR PTGS1 PTGS2 PTK2 PTK2B PTK6 PTPN1 PTPN11 PTPN2 PTPN22 PTPN6 PTPRC PTPRF PTPRG PTPRK PTPRS PTTG1 PTX3 PYCARD PYGL PYGM QPCT QRFPR RAB11FIP1 RAB6B RACGAP1 RAD51 RAD54L RAF1 RARB RARG RASGRP1 RASGRP3 RB1 RBBP4 RBBP7 RBP4 RELA RET RHOC RIGI RIPK1 RIPK2 RMI2 RNASEH1 RNF213 ROCK1 ROCK2 RORA RORC RPA1 RPS6KA1 RPS6KA3 RPS6KA4 RPS6KA5 RPS6KB1 RRM2 RSAD2 RTP4 RUNX2 RXRA RXRB RXRG S1PR1 S1PR3 SACK1D SAE1 SAMD9 SBK1 SCAMP5 SCN10A SCN2A SCN5A SCN9A SELE SELL SELP SEPHS2 SERPINB8 SESN2 SFN SGO1 SGO2 SHBG SHCBP1 SHROOM1 SIGLEC1 SIGMAR1 SIRT1 SIRT2 SKA1 SLC10A1 SLC10A2 SLC16A1 SLC22A1 SLC22A12 SLC22A2 SLC22A5 SLC22A6 SLC22A8 SLC27A1 SLC27A4 SLC29A1 SLC2A1 SLC2A3 SLC2A4 SLC2A9 SLC40A1 SLC5A1 SLC5A2 SLC5A4 SLC6A2 SLC6A3 SLC6A4 SLC6A9 SLCO1B1 SLCO1B3 SMAD3 SMAD7 SMARCA2 SMARCA4 SMO SNAI1 SNAI2 SNCA SNRK SOAT1 SOAT2 SOD1 SOD2 SORD SORT1 SOX2 SP110 SP2 SPAG5 SPC24 SPC25 SPP1 SQLE SQSTM1 SRC SRD5A1 SRD5A2 SREBF1 SREBF2 ST6GAL1 STAR STAT1 STAT2 STAT3 STK26 STK3 STK33 STK35 STK38 STK39 STS SUMO1 SUZ12 SYK TACR1 TACR2 TACR3 TBK1 TBXA2R TBXAS1 TCEAL7 TCF19 TCF7 TDO2 TDP2 TERT TESK1 TFAP4 TFRC TGFB1 TGFBI TGFBR1 TGM2 THRA THRB TICAM1 TJP1 TK1 TK2 TLR4 TLR9 TM7SF2 TMIGD3 TMPRSS15 TMPRSS2 TNF TNFAIP3 TNFRSF10B TNFRSF1A TNFSF10 TNFSF11 TNKS TNKS2 TNNC1 TNNI3 TNNI3K TNNT2 TOP1 TOP2A TOP2B TOX3 TP53 TP53I3 TP63 TP73 TPX2 TRAIP TRAP1 TREM2 TRIM21 TRIP13 TROAP TRPA1 TRPC3 TRPC6 TRPM8 TRPV1 TRPV3 TRPV4 TSLP TSPO TTK TTL TTR TUBB1 TXN TXNRD1 TYK2 TYMP TYMS TYR UBA1 UBA2 UBA7 UBD UBE2C UBE2L6 UGT1A1 UGT1A3 UGT1A9 UGT2B7 UHRF1 UPP1 UQCRB USP18 VAV1 VAV3 VCAM1 VCP VDR VEGFA VIM VWF WEE1 WFDC2 WNT3 WNT3A WNT4 XAF1 XBP1 XDH XIAP XRCC6 YARS1 YES1 ZBP1 ZNFX1

Column: 12967_2025_7454_MOESM6_ESM.xlsx-Sheet_1-przewalskin_b
Genes (100): ACHE ACP1 ACP3 ADORA1 ALOX15 AR ATP2A1 AURKA BCL2L1 BMP1 BRD4 BRS3 C5AR1 CAPN1 CASP1 CASP3 CASP6 CASP7 CASP8 CASR CCNE1 CCNE2 CDK2 CDK4 CHEK1 CHRM3 CLK4 CTSG CYP11B1 CYP11B2 CYP17A1 CYP19A1 DNTT DUSP3 FGFR1 FGFR3 FLT3 FNTA FNTB GRM5 GSTM1 HCRTR2 HDAC3 HMGCR HSD11B1 IARS1 IGF1R INSR JAK1 JAK2 JAK3 JUN KCNH2 KIF11 LCK LYPLA2 MAPK10 MAPK14 MAPK8 MCL1 MDM2 MUSK NR3C2 NTRK1 OPRL1 PARP1 PCSK7 PDE10A PDE2A PDE4D PER2 PGGT1B PGR PLA2G2A POLA1 POLB PRKCA PRKCB PRKCD PRKCE PRKCG PTGER1 PTGS2 PTK2 PTK2B PTPN1 PTPN2 RET SCN5A SCN9A STAT3 STS TERT TLR9 TP53 TRPV4 TTL TYK2 VAV1 YES1

Column: 12967_2025_7454_MOESM6_ESM.xlsx-Sheet_1-Z_-3-_2-_E_-2-_3_4-dihydroxyphenyl_vinyl_-3_4-dihydroxy-phenyl_acrylic_acid
Genes (104): ACE ADAMTS4 ADORA3 AKR1B1 ALDH2 ALOX12 ALOX5 AMPD2 AMPD3 ANPEP ATIC BRAF CA1 CA12 CA14 CA2 CA3 CA4 CA5A CA5B CA6 CA7 CA9 CAMKK2 CASP3 CSNK2A1 DHODH DNTT ECE1 ENPEP ERN1 ESR2 F3 F7 FOLH1 FYN GRIK1 GRIK2 GRIK3 HSP90AA1 HSP90AB1 ICAM1 IGFBP3 IGFBP5 ITGA2B ITGA4 ITGAL ITGB1 ITGB2 ITGB3 KDM4C LCK LTA4H MAOB MAPK8 MKNK2 MME MMP1 MMP14 MMP16 MMP2 MMP8 MMP9 NOX4 NQO2 OPRD1 OPRK1 OPRM1 PADI1 PADI2 PADI3 PADI4 PARP1 PCNA PIM1 PLAU PNP PPARG PTGDR2 PTGER1 PTGER3 PTGS2 PTPN1 PTPN6 RAF1 RELA SCN10A SELE SELL SELP SLC22A12 SLC5A1 SLC5A2 SYK THRA THRB TLR4 TNNI3K TTR TYMS TYR UBA1 VCP YARS1

Column: 12967_2025_7454_MOESM6_ESM.xlsx-Sheet_1-6S_-6-hydroxy-1-methyl-6-methylol-8_9-dihydro-7H-naphtho_8_7-g_benzofuran-10_11-quinone
Genes (112): ACHE ADAMTS4 ADAMTS5 ADORA1 ADORA2A ADORA2B ADORA3 AKR1B1 APH1A APH1B AR ASIC3 AURKA CA12 CA2 CA9 CAPN1 CCKBR CCNA1 CCNA2 CCR1 CCR2 CCR4 CDC25A CDC25B CDC25C CDK2 CDK5 CDK5R1 CES1 CES2 CHUK CTSK CTSL CTSS CTSV CXCL8 CYP11B1 CYP11B2 CYP19A1 DHODH DRD4 EDNRA EED EGFR EIF2AK3 ELANE EPHX1 ERBB2 EZH2 GRK6 GRM5 HCRTR1 HCRTR2 HRH3 HRH4 HSP90AA1 IDH1 IKBKB IMPDH2 KDR LRRK2 MAOA MAOB MAPK10 MAPK14 MAPK8 MMP13 MMP14 MMP2 MPI MTNR1A MTNR1B NCSTN NFKBIA NQO2 NR3C1 NR3C2 OXTR P2RX3 P2RX7 PARP1 PDE10A PDE4B PDE4D PDGFRB PGR PIK3CG PPARA PREP PRF1 PSEN1 PSEN2 PSENEN PTAFR PTK2B PTPN11 PTPN6 PTPRC RBBP4 RBBP7 RELA SAE1 SIRT1 SIRT2 SLC27A1 SLC6A3 STK26 STK3 SUZ12 TERT UBA2

Column: 12967_2025_7454_MOESM6_ESM.xlsx-Sheet_1-miltionone_Ⅱ
Genes (105): ACHE ADAM17 ADAM9 ADAMTS5 ADORA1 ADORA2A ADORA2B ADORA3 AKR1B1 AKR1C3 ALOX12 AOC1 BACE1 BACE2 BRAF CASR CCNE1 CCNE2 CDK2 CDK5 CDK5R1 CES1 CES2 CNR1 CNR2 CXCR2 CYP11B1 CYP11B2 DRD2 DRD4 DYRK1A DYRK1B EGFR ELANE FAP FGFR1 FLT1 GABRA1 GABRA2 GABRA3 GABRA5 GABRB3 GABRG2 GPR35 GRM5 GSK3B GSTA1 HMGCR HSD17B1 HSD17B2 HTR1A HTR2A HTR2C IDO1 IMPDH1 IMPDH2 KCNA3 KCNA5 KCNH2 KDM1A KDM4E LDHA MALT1 MAPK14 MAPKAPK2 MCL1 MDM2 MET MMP1 MMP13 MMP2 MMP3 MMP7 MMP8 MMP9 MSR1 MTNR1A MTNR1B NOS1 NOS2 NOS3 NOX4 NPY5R P2RX3 P2RX7 PARP1 PDE4B PDE5A PIM1 PLA2G7 PPIA PRKCG PTGS1 PTPN11 PTPN6 RAF1 RET SLC29A1 SLC6A4 STAT3 TACR3 TNKS TNKS2 TOP2A TYMS

Column: 12967_2025_7454_MOESM6_ESM.xlsx-Sheet_1-epidanshenspiroketallactone
Genes (110): ABL1 ADAMTS4 ADAMTS5 ADORA1 ADORA2A ADORA2B ADORA3 AKT1 ALK APH1A APH1B AR BCHE CA12 CA9 CCNB1 CCNB2 CCNB3 CCNE1 CCNE2 CCR2 CDC7 CDK1 CDK2 CDK5 CDK5R1 CHEK1 CREBBP CSF1R CXCR3 CYP11B1 CYP11B2 CYP19A1 CYP2C19 CYP51A1 EGFR ELANE EPHX1 EPHX2 ERBB2 FAAH FADS1 FBP1 FLT1 FLT3 FLT4 GABRA5 GCGR GRM4 GRM5 GSK3A GSK3B HCK HCRTR1 HCRTR2 HMOX1 HSD11B1 HTR2C IGF1R IMPDH2 KCNA3 KCNK3 KCNK9 KDR LRRK2 MAPK1 MAPK10 MAPK14 MAPK8 MGLL MMP13 MMP2 MTNR1A MTNR1B MTOR NAMPT NCSTN NOS1 NOS2 NOS3 NQO2 NR3C2 NR4A1 P2RX7 PARP1 PDGFRB PGR PI4KB PIK3CA PIK3CD PIK3CG PIM1 PIM2 PIM3 PRKCG PRKDC PSEN1 PSEN2 PSENEN PTK2B QPCT RPS6KA3 SCN5A SCN9A SIGMAR1 SLC27A1 SLC6A2 SRC STK26 STK3

Column: 12967_2025_7454_MOESM6_ESM.xlsx-Sheet_1-6S_-6-_hydroxymethyl_-1_6-dimethyl-8_9-dihydro-7H-naphtho_8_7-g_benzofuran-10_11-dione
Genes (105): ABL1 AKR1B1 AURKB BLK CAMK1 CAMK2D CAMK4 CDC25A CDC25B CDC25C CDK2 CDK5 CDK5R1 CES1 CES2 CHEK2 CILK1 CNR1 CNR2 CSF1R CSNK1A1 CSNK1D CSNK1G1 CSNK1G2 DAPK1 DAPK3 DSTYK DYRK1A EED EGFR ERN1 EZH2 FGFR3 FLT1 FLT3 FLT4 FNTA FNTB FYN GRK7 GRM5 HIPK4 HSD11B1 HUNK IKBKB INSR ITK JAK1 JAK2 JAK3 KDR KIF11 KIT LCK LRRK2 MAP2K1 MAP2K2 MAP2K3 MAP2K4 MAP2K6 MAP3K11 MAP3K12 MAP3K13 MAP3K15 MAP3K9 MAPK10 MAST1 MYLK MYLK2 NTRK1 OPRK1 OPRM1 OXSR1 P2RX7 PDE10A PDE2A PDGFRA PDGFRB PDPK1 PGGT1B PHKG2 PIM1 PIM2 PRKAA2 PRKD3 PRKDC PRP4K PTK2 PTPN11 PTPN6 PTPRC RBBP4 RBBP7 RET ROCK2 RPS6KA1 RPS6KA3 SBK1 SNRK SRC STK38 STK39 SUZ12 TERT YES1

Column: 12967_2025_7454_MOESM6_ESM.xlsx-Sheet_1-prolithospermic_acid
Genes (102): ACE ADAMTS4 AGTR1 AKR1B1 AKR1C3 AKT2 AMPD1 AMPD2 AMPD3 APP ATIC BRAF CA12 CA4 CA7 CAMKK2 CASP3 CDK5 CHEK1 CNR1 CNR2 CPB1 CPB2 CSNK2A1 CTSA DHFR DHODH DPEP1 EGLN1 ERAP1 ERAP2 ERN1 F10 F2 F3 F7 GART GRIA2 HCAR2 IGFBP3 IGFBP5 IKBKB ITGA2B ITGAV ITGB1 ITGB3 ITGB5 KDM3A KDM4A KDM4C KIF11 LAP3 MAPK8 MKNK2 MME MMP1 MMP12 MMP16 MMP2 MMP3 MMP8 MMP9 NFKB1 NOX4 OPRD1 OPRM1 P2RX3 PADI1 PADI2 PADI3 PADI4 PARP1 PDE4B PDE4D PIM1 PIM2 PLAU PNP PTGDR2 PTGER2 PTGER3 PTGER4 PTGES PTGS2 PTK6 PYGL PYGM ROCK2 RPS6KA3 SCN10A SELE SELL SELP THRA THRB TNNI3K TYMS TYR UBA1 VCP WEE1 YARS1

Column: 12967_2025_7454_MOESM6_ESM.xlsx-Sheet_1-2-_4-hydroxy-3-methoxyphenyl_-5-_3-hydroxypropyl_-7-methoxy-3-benzofurancarboxaldehyde
Genes (100): ACHE ACVRL1 ADAM17 ADCY1 ADK ADORA2A AKR1B10 ALDH2 ALOX5AP ALPL AR BRAF CCNA1 CCNA2 CCNB1 CCNE1 CCNE2 CDK1 CDK2 CDK3 CDK4 CFD CHEK1 CRHR1 CSF1R CYP19A1 EGFR EIF4A1 F7 F9 FGFR1 FLT1 FLT4 GRIA1 GRK2 HDAC1 HDAC3 HDAC6 HMGCR HRAS HSP90AA1 HSP90AB1 HTR1B IMPDH2 IRAK4 JAK3 KDR MAP2K1 MAP3K11 MAP3K14 MAP3K8 MAP3K9 MAPK1 MAPK14 MAPK3 MAPK8 MAPK9 MKNK2 MMP1 MMP13 MMP14 MMP2 MMP7 MMP8 MMP9 MTOR NTRK1 P2RX3 P2RY12 PAK4 PDE10A PDK1 PFKFB3 PIK3CA PIK3CB PIK3CD PIK3R1 PIM1 PIM2 PIM3 PLAA PLAU PRKCA PRKCB PRKCD PRKCE PRKCG PRKCH PRKCQ SCN9A SLC29A1 SLC2A1 SLC5A1 SLC5A2 SORD SYK TRAP1 TYMP TYMS WEE1

Column: 12967_2025_7454_MOESM6_ESM.xlsx-Sheet_1-Danshenol_B
Genes (107): ABCB1 ABCC9 ACHE ACP3 ADORA1 ADORA2A ADORA3 ADRA1B ADRA2C AKR1B1 ALOX5 AMPD3 APH1A APH1B APP AR BDKRB1 CA1 CA2 CA4 CA6 CAPN1 CASP1 CASP3 CASP6 CASP7 CASP8 CES1 CES2 CHRM1 CHRM2 CHRM3 CHRM4 CHRM5 CNR1 CNR2 CXCR2 CYP11B1 CYP11B2 CYP17A1 CYP19A1 DRD4 DUT F2 FKBP1A FNTA FNTB GRM5 HCRTR1 HCRTR2 HRH2 HSD11B1 HSD17B2 HTR2A HTR7 IDO1 IL6ST KCNA5 KCNE1 KCNQ1 KDM4E LRRK2 MAP3K14 MAPK14 MAPK8 MCL1 MDM2 MET MMP1 MMP3 MMP9 NCSTN NPY5R NR3C1 NR3C2 NR4A1 OPRD1 OPRK1 OPRL1 OPRM1 PARP1 PDE10A PDE2A PDE9A PER2 PGR PPOX PRCP PSEN1 PSEN2 PSENEN PSMB5 PTGER1 PTGES PTK2B PTPN11 PTPN6 PYGL QRFPR SCN9A SLC6A2 SLC6A3 SLC6A4 SMO STAT3 TERT TRPA1

Column: 12967_2025_7454_MOESM6_ESM.xlsx-Sheet_1-Danshenol_A
Genes (110): ABCB1 ABCC9 ACHE ACP3 ADORA1 ADORA2A ADORA2B ADORA3 ADRA1B ADRA2C AKR1B1 ALOX12 ALOX5 AMPD3 AOC3 APH1A APH1B APP AR AURKA BACE1 BDKRB1 BRAF BRS3 CAPN1 CASP1 CASP3 CASP6 CASP7 CASP8 CASR CCKAR CCKBR CCNA1 CCNA2 CCNE1 CCNE2 CDK1 CDK2 CES1 CES2 CHRM1 CHRM2 CHRM3 CHRM4 CHRM5 CXCR2 CYP17A1 DRD4 EDNRA EDNRB EGFR EIF2AK3 FARS2 FNTA FNTB GRM5 HCRTR1 HCRTR2 HRH2 HSD11B1 HSD17B2 HTR2A HTR7 IDO1 JAK1 JAK2 JAK3 KCNE1 KCNQ1 KDM4E KDR LRRK2 MAPK10 MAPK14 MAPK8 MCL1 MET NCSTN NR3C1 NR3C2 OPRK1 OPRM1 PARP1 PDE10A PDE2A PGR PIM1 PPOX PRKCA PSEN1 PSEN2 PSENEN PSMB1 PSMB2 PSMB5 PTGES PTPN11 PTPN6 PYGL SCN9A SLC6A2 SLC6A3 SLC6A4 STAT3 SYK TERT TNNC1 TNNI3 TNNT2

Column: 12967_2025_7454_MOESM6_ESM.xlsx-Sheet_1-przewaquinone_c
Genes (108): ABCB1 ABCC9 ADORA2A ADORA2B AKR1B1 ALOX5 ALPL AMPD3 APH1A APH1B AR AURKA CA1 CA2 CA4 CA6 CASP1 CASP3 CASP7 CASP8 CASP9 CDC25A CDC25B CDC25C CDC7 CDK1 CDK5 CDK5R1 CES1 CES2 CFD CHRM3 CSF1R CTSK CYP11B1 CYP11B2 CYP17A1 CYP19A1 CYP2C19 CYP2C9 CYP3A4 DRD4 EED EGFR EZH2 F10 F11 F2 FAAH FLT4 GABRA1 GABRA2 GABRA3 GABRA5 GABRB3 GABRG2 GRM5 GSK3B HMGCR HSD11B1 HTR1D HTR6 ICMT JAK1 JAK2 JAK3 KDR KIF11 MAP2K1 MAPK14 MDM2 MPI NCSTN NR3C1 NTRK1 OPRK1 OPRL1 P2RX3 P2RX7 PARP1 PDE10A PDE2A PDE7A PIK3CA PIK3CB PIK3CD PIK3CG PIM1 PIM2 PLAT PRKDC PRMT3 PRSS1 PRSS3 PSEN1 PSEN2 PSENEN PTGS1 PTPN11 PTPN6 PTPRC PYGL RBBP4 RBBP7 RPS6KB1 SUZ12 TERT TRPM8

Column: 12967_2025_7454_MOESM6_ESM.xlsx-Sheet_1-isocryptotanshi-none
Genes (99): ABCG2 ADORA1 ADORA2A ADORA2B ADRA2A AKR1B1 AKR1C3 ALOX5 AVPR1A CHRM1 CHRM2 CHRM3 CHRM4 CHRM5 CHRNA1 CHRNA3 CHRNA4 CHRNA7 CHRNB1 CHRNB2 CHRND CHRNG CNR1 CNR2 CSF1R CTSB CTSC CTSF CTSK CTSL CTSS CTSV CYP11B2 CYP17A1 CYP19A1 CYP2C19 ECE2 EPHX1 EPHX2 EZR F13A1 FAAH FAP FLT3 GABRA1 GABRA2 GABRA3 GABRA4 GABRA5 GABRA6 GABRB2 GABRB3 GABRG2 GRIA2 GRIN1 GRIN2A GRK2 GRM1 GRM5 HCAR2 HCRTR1 HCRTR2 HSD11B1 HSP90AA1 HTR2B HTR2C ICAM1 IDO1 JAK2 KCNA5 KDM4C KIF11 MAPK10 MIF MMP1 MMP13 MTNR1A MTNR1B NQO2 NR1D1 NUAK1 P2RX7 PARP1 PDE1B PGR PREP PSMB5 PTGS1 PTGS2 RBP4 S1PR1 S1PR3 SELE SIRT2 SLC6A2 SLC6A3 SOAT1 TGM2 TSPO

Column: 12967_2025_7454_MOESM6_ESM.xlsx-Sheet_1-neocryptotanshinone
Genes (104): ACE ACHE ADAMTS5 AGTR1 AKR1B1 AKR1B10 ALPL AMPD1 AMPD2 AMPD3 APP AR BCL2 BCL2A1 BCL2L1 BCL2L2 BRD4 CCNA1 CCNA2 CCR1 CCR9 CDC25A CDC25B CDC25C CDK2 CES1 CES2 CSF1R CTSL CTSV CYP19A1 DHODH DUSP1 ECE1 EDNRA EDNRB EGFR EPHX2 FAAH FABP3 FABP4 FABP5 FGFR1 FLT1 FNTA FNTB FOLH1 GPR35 GRIN1 HAO2 HCAR2 IDO1 IKBKB ITGA4 ITGB1 KDR KIF11 LDHA LDHB LTA4H MALT1 MAP2K1 MCL1 METAP2 MME MMP1 MMP13 MMP14 MMP9 NR3C1 NUDT1 OPRD1 OPRM1 PABPC1 PDE10A PIM1 PPARA PPARD PPARG PTGDR PTGER1 PTGER2 PTGER3 PTGER4 PTGES PTPN1 PTPN11 PTPN6 PTPRC PYGL PYGM SLC29A1 SLC5A1 SLC5A2 SORT1 STAT3 STS TDP2 TERT THRA THRB TLR9 TOP1 TTL

Column: 12967_2025_7454_MOESM6_ESM.xlsx-Sheet_1-tanshinaldehyde
Genes (107): ACHE ADORA1 ADORA2A ADORA2B ADORA3 ADRA1A AGTR1 AKR1B1 AR AVPR1A BCHE BRD2 BRD3 BRD4 BRS3 C5AR1 CCNA1 CCNA2 CCR2 CDC25A CDC25B CDC25C CDK1 CDK2 CDK5 CDK5R1 CDK9 CES1 CES2 CREBBP CTSK CTSS CXCR2 CYP11B1 CYP11B2 CYP19A1 DHFR DUT DYRK1A EED EGFR EIF2AK3 EIF4H ELANE EPHX1 ESR2 EZH2 GABRA5 GABRB3 GABRG2 GRIN2B GRK2 GRM4 GRM5 GSK3B HCRTR1 HCRTR2 HRH3 HTR2B IGF1R IMPDH2 KCNK3 KDR LCK LRRK2 MAOA MAOB MAPK1 MAPK10 MAPK14 MAPK8 MAPKAPK2 MPI MTNR1A MTNR1B NQO2 NR3C1 NR3C2 OPRK1 P2RX7 PABPC1 PARP1 PDE10A PGR PIM1 PIM2 PREP PRF1 PTGER2 PTGER3 PTGER4 PTGES PTPN11 PTPN6 PTPRC QPCT RBBP4 RBBP7 SCN9A SLC27A1 SLC6A3 SLC6A4 STK26 STK3 SUZ12 TACR3 TERT

Column: 12967_2025_7454_MOESM6_ESM.xlsx-Sheet_1-cryptotanshinone
Genes (126): ABCB11 ACHE ADAMTS5 ADORA1 ADORA2A ADORA2B ADORA3 ADRA2A AHR AKR1B1 AKR1C3 ALDH1A1 ALDH2 ALDH3A1 BCHE CA2 CA4 CASP3 CASP7 CASP9 CDC25B CDH1 CDK5 CDK5R1 CES1 CES2 CHRM1 CHRM2 CHRM3 CNR1 CNR2 CSF1R CTNNB1 CTSB CTSC CTSK CTSL CTSS CTSV CYP17A1 CYP19A1 CYP1A1 CYP1A2 CYP3A4 DGAT1 DUSP1 DUSP3 EGFR EPHX2 F13A1 FAAH FAP GABRA1 GABRA2 GABRA3 GABRA5 GABRB2 GABRB3 GABRG2 GPT GRM1 GRM5 GSK3A GSK3B HMOX1 HRH3 HRH4 HSD11B1 HTR2A HTR2C ICAM1 IDO1 KCNH2 KDM4C KDM4E KDR KIF11 LIPE LRRK2 MALT1 MAP1LC3B MAPK10 MCL1 MTNR1A MTNR1B NAAA NFKBIA NOS2 NPY5R NR1I2 PARP1 PDE10A PDE4B PDE5A PDE7A PIK3CA PLK1 PTGDR PTGDR2 PTGER2 PTGER4 PTGS1 PTGS2 PTK2 PTPN1 PTPN11 PTPN6 PTPRC RELA S1PR1 SCN9A SELE SIRT2 SQSTM1 STAT3 TDP2 TGM2 TLR9 TNF TNKS TNKS2 TOP1 TOP2A TOP2B TRPV1 TYK2

Column: 12967_2025_7454_MOESM6_ESM.xlsx-Sheet_1-danshenspiroketallactone
Genes (110): ADAMTS4 ADAMTS5 ADORA1 ADORA2A ADORA2B ADORA3 AKR1B1 ALKBH3 ALOX12 APH1A APH1B AR AURKA AURKB CA1 CA12 CA2 CA9 CAPN1 CAPN2 CCNA1 CCNA2 CCNE1 CCNE2 CDC7 CDK2 CDK5 CDK5R1 CES2 CHRM2 CHRM4 CHRNA7 CTSB CYP19A1 DYRK1A EED EGFR ESR2 EZH2 F2 FAAH FARS2 FBP1 FGFR1 GCGR GLP1R GRM4 GSK3A GSK3B HCRTR1 HCRTR2 HMOX1 HSP90AA1 HTR2B IGF1R IMPDH2 INSR JAK2 JAK3 KCNA3 KCNA5 KCNK3 KDR KIT LCK MAP2K1 MAPK1 MAPK10 MAPK14 MAPK8 MAPK9 MGMT MMP13 MPO MTNR1A MTNR1B MTOR NAT1 NCSTN NR3C2 NR4A1 NTRK1 OPRD1 PARP1 PGR PIK3CA PIK3CG PIM1 PIM2 PIM3 PPARA PREP PSEN1 PSEN2 PSENEN PTGS1 PTK2B PTPN1 PTPN11 PTPN6 QPCT RIPK2 SIRT1 SLC27A4 SLC6A2 SUZ12 SYK TERT TLR9 TRPV1

Column: 12967_2025_7454_MOESM6_ESM.xlsx-Sheet_1-Isotanshinone_II
Genes (106): ACHE ADORA1 ADORA2A ADORA2B ADRA1A AGTR1 ALOX5 AR AURKB BCHE BRD2 BRD3 BRD4 CA12 CA9 CDC7 CDK2 CDK5 CDK5R1 CREBBP CTSK CTSS CXCR2 CYP11B1 CYP11B2 CYP19A1 CYP2C19 DHODH EED EPHX1 EPHX2 ESR1 ESR2 EZH2 FADS1 FBP1 FLT1 FLT4 FNTA FNTB G6PC1 GABRA1 GABRA2 GABRA3 GABRA5 GABRB3 GABRG2 GCGR GLP1R GRK2 GRM1 GRM4 GRM5 GSK3B GSTO1 HCRTR1 HCRTR2 HRH3 HSD11B1 IGF1R IMPDH2 JAK2 KIT MAOA MAOB MAPK10 MTNR1A MTNR1B NAMPT NQO2 NR4A1 P2RX7 PABPC1 PARP1 PDE10A PDE4B PDE5A PDE7A PGR PIK3CA PIM1 PIM2 PIM3 PREP PRF1 PRKCG PTGER1 PTGER2 PTGER3 PTGER4 PTGES PTGS1 PTGS2 PTPRG QPCT ROCK2 RPS6KA3 SCN9A SIRT1 SLC27A1 SUZ12 TERT TLR9 TNKS2 TRPA1 TSPO

Column: 12967_2025_7454_MOESM6_ESM.xlsx-Sheet_1-tanshinone_iia
Genes (266): ABCB11 ABCC2 ABCC4 ACADVL ACSL1 ACTA2 ADORA1 ADORA2A ADORA2B AGT AHR AKR1B1 AKT1 ALDH1A3 ALDH3A2 ALOX5 APH1A APH1B APOC1 APOM AQP9 AR ASNS ASS1 ATP6V0B ATP6V1E1 AURKB BAD BAX BCKDHB BCL2 BIRC3 BIRC5 BRD2 BRD3 BRD4 BRS3 C5AR1 CALCOCO2 CASP3 CASP8 CCND1 CCNE1 CCNE2 CCR2 CD33 CD36 CD68 CDC25A CDC25B CDC25C CDH1 CDK2 CDK5 CDK5R1 CDKN1A CDKN1B CEACAM6 CEBPA CEBPB CEBPE CES1 CES2 CFLAR CLK4 CLU CNR1 CNR2 COL6A1 CSNK1D CSNK1G1 CST6 CTNNB1 CTSS CXCL8 CYCS CYP19A1 CYP1A1 CYP1A2 CYP2C19 CYP2C8 CYP3A4 DCK DDIT3 DRD4 DUSP1 DUSP11 DUSP5 DYRK4 EDN1 EDNRA EDNRB EED EGFR ELK1 ENC1 EPHX1 EPHX2 ERCC1 ETS2 EZH2 F2RL1 FAAH FLAD1 FN1 FNTA FNTB FOS G6PC1 GABRA1 GABRA2 GABRA3 GABRA5 GABRB3 GABRG2 GBA1 GFAP GGT1 GNAQ GPT GRB7 GRM5 GSK3A GSK3B GSTP1 H1-2 HCRTR1 HCRTR2 HDAC1 HDAC2 HDAC3 HMOX1 HRH3 HSD11B1 HTR6 ID2 IGF1R IGF2 IGF2R IL1B IL6 IMPDH2 INPPL1 ISG20 ITGA6 ITGAM JAK2 KCNA3 KCNA5 KDR KEAP1 KRAS LRP1 LRP5 LRP8 MAOB MAP3K1 MAP3K8 MAPK14 MAPK8 MAPK9 MAPKAPK2 MCHR1 MDM2 MGLL MIPEP MMP1 MMP2 MMP7 MMP9 MPI MSR1 MTNR1A MTNR1B MYBL2 MYC MYL1 NAA10 NANOG NCSTN NDUFB2 NDUFV1 NES NFE2L2 NFKBIA NOS2 NOS3 NPPB NPY2R NPY5R NQO1 NQO2 NR1I2 NR1I3 NR3C1 NR3C2 NR4A1 OLR1 P2RX7 PARP1 PARP4 PCSK7 PDE10A PDE5A PGR PHGDH PIK3R1 PIM1 PIM2 PIM3 PLOD2 POU5F1 PPARG PPOX PPP3CA PRAM1 PREP PRKCG PRPF6 PSEN1 PSEN2 PSENEN PSMB5 PSMD2 PTAFR PTGS2 PTPN11 PTPN6 PTPRC PTPRK PTX3 RARB RB1 RBBP4 RBBP7 RELA RHOC SCN9A SEPHS2 SLC10A1 SLC6A2 SLC6A3 SLC6A4 SMAD3 SMAD7 SOX2 SP2 SPP1 STAT3 SUZ12 TERT TESK1 TFAP4 TGFB1 TK1 TLR4 TLR9 TMIGD3 TNF TNFRSF10B TNFSF10 TP53 TSPO VEGFA VIM WFDC2

Column: 12967_2025_7454_MOESM6_ESM.xlsx-Sheet_1-miltionone_Ⅰ
Genes (100): ABCC1 ABCG2 ACE ACE2 ACHE AGTR1 AKR1A1 AKR1B1 AKR1B10 AKR1C1 AKR1C2 AKR1C3 ALB ANO1 BCHE BCL2 BCL2L1 CCR2 CCR9 CDC25A CDC25B CES1 CES2 CHRM1 CHRM2 CHRM3 CHRM4 CHRM5 CPA1 CTSA CTSL CTSV DAGLA DHODH DUSP1 ECE1 EDNRA ENPP2 EPHX2 FABP3 FABP4 FFAR1 FNTA FNTB GRIN1 GSK3B HCAR2 HCRTR2 HDAC2 HDAC3 HDAC6 HPGD HSD11B1 HSP90AA1 ITGA2 ITGA4 ITGB1 JAK2 KDM4C KDM6B LDHA LDHB LPAR2 MALT1 MAPK8 MCL1 MDM2 METAP2 MME MMP13 MMP2 MMP3 MMP8 MMP9 NR1H4 PFKFB3 PFKFB4 PIK3CA PIN1 PPARA PPARD PPARG PTGDR PTGDR2 PTGER1 PTGER2 PTGER3 PTGER4 PTGS1 PTPN1 PTPN6 PTPRC RBP4 SLC22A12 STAT3 TBXAS1 TDP2 TOP1 TOP2A VCP

Column: 12967_2025_7454_MOESM6_ESM.xlsx-Sheet_1-deoxyneocryptotanshinone
Genes (105): ABCC1 ABCG2 ACHE AGTR1 AKR1A1 AKR1B1 AKR1B10 AKR1C1 AKR1C2 AKR1C3 ALB APH1A APH1B BCHE BCL2 BCL2L1 CCKBR CCR2 CCR9 CDC25A CDC25B CES1 CES2 CHRM1 CHRM2 CHRM3 CHRM4 CHRM5 DAGLA DAGLB DHODH DUSP1 EDNRA EPHX2 FABP1 FABP3 FABP4 FDFT1 FFAR1 GRM2 GSK3B HCAR2 HCRTR2 HPGD HSD11B1 IDO1 KDM4C KDM4E LDHA LDHB LPAR2 MALT1 MAOA MAPK1 MAPK14 MAPK8 MCL1 MDM2 MDM4 METAP2 MME MMP1 MMP12 MMP13 MMP14 MMP16 MMP2 MMP3 MMP8 MMP9 NCSTN NR1H3 NR1H4 PABPC1 PDPK1 PPARA PPARD PPARG PSEN1 PSEN2 PSENEN PTGDR PTGDR2 PTGER1 PTGER2 PTGER3 PTGER4 PTGES2 PTGFR PTGIR PTGS1 PTGS2 PTK2B PTPN1 PTPN6 PTPRC PTPRF RBP4 SLC22A12 STAT3 TDP2 TOP1 TOP2A TRPM8 TTR
